Paper: PMC9626680 (part 2 of 5)
Source: Rummagene, which extracts columns of genes from supplementary tables. Genes are given as human symbols even where the study used another organism, and not in the table's order.

Column: mmc2.xlsx-Beta-Segerstolpe_Cell_Metabolism
Genes (366): AACS ABCC8 ABHD10 ACADM ACAT1 ACLY ACTR10 ADCYAP1 ADH5 AK6 ALCAM ALDH9A1 ALG2 ALG8 AMN1 AMZ2 ANAPC16 ANP32E AP3B1 APOBEC2 ARG2 ARHGEF3 ARL1 ARL16 ARL4D ASAH1 ASB9 ASNS ATG3 ATP2A3 ATP6V0E2 ATP6V1B2 ATP6V1D ATP6V1E1 ATP6V1G1 BCAS2 BEX4 BMP5 BNIP3L BRIX1 BTG3 BUB3 C1GALT1C1 C1QL1 C22orf42 CACYBP CADM1 CANX CAPN13 CASR CCNH CCT4 CD200 CD72 CDKN1C CETN3 CFAP20 CFAP36 CFAP68 CFL2 CHN1 CHST9 CIRBP CIROZ CLDND1 CLGN CLK1 CNBP CNOT7 CNRIP1 COMMD10 COMMD3 COMMD8 COPS3 COPS4 COPS6 COX7A2L CSDE1 CYB5R1 CYP2E1 CYYR1 DCK DCTN6 DDIT3 DDX1 DDX25 DDX51 DHRS2 DLK1 DNAJB9 DNAJC12 DPP6 DPYSL2 DUSP26 DYNLT3 EAF1 EAPP EDARADD EDN3 EID1 EIF1B EIF2B3 EIF3E EIF3H EIF4A2 EIF4B ELAVL4 ELMO1 ELP4 EMC2 ENO2 ENPP5 ENTPD3 ERLEC1 ERO1B ETFRF1 FAM47E FBXO31 FBXO7 FFAR1 G3BP1 G6PC2 GABARAPL2 GAD2 GCGR GEM GLT8D2 GNAS GNG4 GNPDA1 GPM6A GPSM1 GYG1 H2AZ1 HACD3 HADH HAX1 HERPUD1 HHATL HMGCLL1 HPRT1 HSP90AB1 HSPA9 IAPP IARS1 ICA1 IDS IER3IP1 IFT25 IGSF1 INS ISCU ISOC1 ITFG1 JKAMP LAMTOR3 LDHB LMO2 LOC728392 LRRC42 LTAP1 LYPLAL1 LYSET LYSMD2 MAFA MAP1B MAPRE1 MAPRE2 MCUB MED31 METTL23 METTL5 MORF4L2 MPP1 MRAP2 MRLN MRPL33 MRPL40 MRPL42 MRPL50 MRPL51 MRPS14 MRPS33 MT1X MTERF2 MTX2 MXRA7 NAE1 NAPA NDFIP1 NDRG4 NDUFA12 NDUFB9 NDUFV2 NECAP1 NGRN NIPSNAP3A NKIRAS1 NKX6-1 NMRK1 NPTX2 NPY NR0B1 NSA2 NUDT7 OCIAD1 ORMDL1 OTULINL PAFAH1B2 PAIP2 PAX6 PCMT1 PCNA PCNP PCP4 PCSK1 PDCD4 PDX1 PEBP1 PEPD PFKFB2 PGAP4 PIGC PIGP PIP4P2 PIPOX PIR PITHD1 PJA2 PKIB PLAGL1 PLCXD3 PNMA1 PON3 PPID PPT1 PRELID3B PRKAR1A PRKRA PRNP PRSS23 PSMB11 PSMB5 PSMC2 PSMC5 PSMD1 PSMD10 PSMD14 PTS RAB18 RAB1A RAB2A RABGGTB RAP1GDS1 RASD1 RBBP7 RBP4 RCBTB2 RGS16 RNF130 RNF187 RNF6 RPA2 RPL3 RPL36AL RPL4 RPL5 RSL24D1 RTCB RTN4 RUFY3 SAMD11 SAR1A SARAF SBDS SCFD1 SCN1B SCOC SEC11C SEC22B SEC23B SERINC1 SESN1 SET SFTPA1 SGCE SH3BGRL SH3GL2 SHISAL2B SIX3 SLC25A34 SLC30A9 SLC35G2 SLC39A6 SLC71A1 SLIRP SNCB SOCS2 SOD1 SORL1 SRD5A1 SRP54 SRPRB SRSF6 SRXN1 SSBP2 ST6GALNAC5 STARD3NL STMN2 STRAP STX1A SUCLA2 SUMO1 SURF2 SURF4 SUSD4 SVIP SYT13 SYT4 TAF9 TAGLN3 TARS1 TBCC TCEAL4 TCEAL8 TERF2IP TFF3 THAP5 THYN1 TLK1 TM2D1 TM2D3 TMED6 TMED7 TMEM126A TMEM126B TMEM128 TMEM230 TMEM59 TMOD1 TOMM34 TRAPPC4 TRIQK TRMT11 TSPAN11 TSPAN13 TSPAN2 TSPYL1 TSR2 TTC8 TUNAR TVP23B TXNL1 UBE2D3 UBE2V2 UCHL1 UFSP2 UNC50 VAT1L VBP1 VDAC3 VPS37A WARS1 WASHC3 WSCD2 YWHAE

Column: mmc2.xlsx-Beta-Lawlor_Genome_Research
Genes (778): AACS ABAT ABCA5 ABCC8 ABI2 ABR ABRACL ACAT1 ACLY ADCYAP1 ADGRV1 ADH5 AHCYL1 AKAP11 ALCAM ALDOA ALDOC ALOX5 AMPD2 ANAPC16 ANAPC5 ANKMY2 ANKRD12 ANO5 ANP32E ANXA7 AP3B1 APLP2 APOL2 APOL4 ARB2A ARG2 ARHGEF3 ARHGEF9 ARID2 ARID5B ARL6IP5 ARPP19 ASAP1 ASH1L ATF6 ATG3 ATM ATP2A3 ATP6V0A1 ATP6V0E1 ATP6V1A ATP6V1B2 ATP6V1C1 ATP6V1D ATP6V1E1 ATP6V1G1 ATP6V1H ATP8A1 ATRNL1 ATRX ATXN7L3B BAG4 BBS4 BBX BCLAF1 BEX1 BEX2 BMI1 BMP5 BNIP3L BTBD3 C11orf58 C14orf132 C21orf91 C22orf42 CABP7 CACNA2D1 CACUL1 CADM1 CADPS CALM1 CANX CAPN13 CASR CBFB CBX5 CCDC88C CCND2 CCNG1 CCNI CCPG1 CCT3 CCT8 CD200 CDC23 CDC42BPA CDC5L CDCP1 CDKN1A CDKN1C CDON CDS2 CENPC CEP57 CERK CFAP36 CFL2 CHD4 CHD7 CHL1 CHM CHMP5 CHN1 CHORDC1 CHST9 CIROZ CLASP2 CLCN3 CLK1 CLTC CNKSR2 CNOT7 CNP CNRIP1 COMMD10 COX15 COX7A2L COX7B CPD CRBN CREBRF CSDE1 CSNK1A1 CSNK2A1 CTSV CUL4B CXADR CXXC4 CYP2U1 CYP4V2 CYYR1 DAAM1 DACH2 DBI DCAF10 DCTN4 DCUN1D4 DCX DDI2 DDX24 DDX3Y DDX6 DHRS2 DHRS7 DICER1 DIP2C DLG2 DLG5 DLK1 DNAH5 DNAJB9 DNAJC16 DOCK10 DPP6 DPYSL2 DSP DST DUSP19 DYNC1H1 DYNC1I2 DZIP3 EAF1 ECPAS EDARADD EDN3 EEF1G EFHC1 EFNA5 EFR3A EGR1 EIF2S3 EIF3A EIF3C EIF3E EIF3H EIF3L EIF3M EIF4A2 EIF4B ELAVL4 ELMO1 ELMO2 ELP1 EMC2 EMP2 ENDOD1 ENO1 ENO2 ENPP4 ENPP5 ENTPD3 EPM2AIP1 EPRS1 ERC1 ERGIC2 ERICH5 ERLEC1 ERO1B ESD ESR1 ESYT1 EXPH5 FAM162A FAM171B FAM174B FAM219B FAM234B FAM47E FAM76A FAT1 FBXL2 FBXO7 FBXO8 FGD4 FICD FKBP15 FNIP1 FOXN2 FOXP2 FXR1 FXYD2 G3BP1 G3BP2 G6PC2 GAD2 GBA1 GCC2 GDAP1 GDI2 GIGYF2 GIPR GLCE GLIS3 GLT8D2 GNAS GNPDA1 GNS GOLGA3 GOLGB1 GOLM2 GOLPH3L GPATCH2L GPM6A GPN1 GPRASP1 GPRASP2 GPRIN3 GPX2 GRIA4 GSE1 GSN H4C3 HACD3 HADH HAX1 HDAC9 HECA HELZ HERC2 HERPUD1 HIPK3 HLF HLTF HMGCLL1 HMGN2 HNRNPA1 HNRNPC HNRNPH3 HP1BP3 HS6ST1 HSD17B4 HSP90AA1 HSP90AB1 HSPA13 HSPA4 HSPA8 HYDIN IAPP IER3IP1 IFIT1 IFIT5 IFT25 IFT80 IGF1R IGSF11 IL20RA INS IRGQ ITPR3 JAZF1 JKAMP KAT2B KAT6B KATNAL1 KCNK16 KDM3A KDM7A KIAA0408 KIDINS220 KIF21A KIF3B KIF5C KLHL2 KLHL42 KLLN KMT2C KPNA6 LARP1 LDHB LETMD1 LGALS3BP LIMCH1 LIN7C LNPEP LNPK LRPPRC LRRC42 LRRTM3 LUC7L3 LYRM2 LYRM7 M6PR MADD MAFB MAN1A2 MAN1C1 MAP1A MAP1B MAP2 MAP3K2 MAP6 MAPK13 MAPT MAST3 MATR3 MCC MCF2L2 MCMBP MDH1 MEIS2 MGAT4A MIA3 MIER1 MLXIPL MMRN1 MPP1 MPZL3 MRPL42 MRPL50 MT-CO1 MT-CO2 MT-CO3 MT-CYB MT-ND1 MT-ND2 MT-ND3 MT-ND4 MT-ND4L MT-ND5 MT-ND6 MT1X MTPAP MTUS2 MXRA7 MYCBP2 MYO3A MYT1L N4BP2L2 NAP1L1 NAPA NAV2 NBEA NBEAL1 NCKAP1 NCOA2 NCOA3 NDRG4 NECAB1 NECTIN3 NEUROD1 NEXMIF NISCH NMD3 NMNAT2 NMRK1 NONO NPTX2 NR3C1 NRCAM NRXN1 NT5DC1 NTPCR NUCB2 NUCKS1 NUDT19 NUDT9 NUP35 OAT OCIAD1 OCIAD2 OGFOD1 OLA1 OTUD3 OTULINL OXR1 PAFAH1B2 PAIP2B PAM PANK3 PATJ PAX6 PCLO PCM1 PCNP PCP4 PCSK1 PCYOX1 PDE4DIP PDE8B PDX1 PDXK PEBP1 PER3 PERP PFDN5 PFKFB2 PFN2 PGAP4 PGM3 PHACTR2 PHAF1 PHF3 PHYH PHYHIPL PIK3R3 PIPOX PJA2 PKIB PLAGL1 PLCB4 PLCL2 PLCXD3 PLEKHA6 PNMA2 PNPO PON2 PPID PPIP5K2 PPL PPM1A PPM1H PPP1CB PPP2R5C PPP6R3 PRDX3 PRELID3B PREPL PRKACB PRKAR2B PRKCA PRPF39 PRSS23 PRUNE2 PSAP PSD3 PSIP1 PSMB1 PSMB5 PSMC5 PSMD1 PTBP3 PTCD3 PTEN PTPN3 PTPN4 PTPRN PTPRS RAB18 RAB21 RAB22A RAB30 RAB33B RAB3GAP1 RAB3IP RABGAP1L RABGGTB RAD50 RANBP2 RANBP6 RAP1GAP2 RAP1GDS1 RAPH1 RASA4 RASGEF1B RASGRF1 RASSF6 RBBP4 RBFOX2 RBM39 RBP4 RCBTB2 RDH10 RDH11 REPS2 RGL1 RGPD5 RGPD6 RGS16 RHOBTB3 RIMS2 RIN2 RNF13 RNF14 RNF157 RNF20 RNF6 ROBO1 ROBO2 ROCK1 RPA2 RPH3A RPL12 RPL13A RPL14 RPL15 RPL17 RPL21 RPL23 RPL24 RPL3 RPL31 RPL34 RPL37 RPL4 RPL5 RPL6 RPL7 RPL7A RPS14 RPS18 RPS23 RPS25 RPS27A RPS3 RPS3A RPS4X RPS4Y1 RPS6 RRAGD RSL1D1 RTN4 RUFY3 RUNX1T1 RWDD2B SAMD11 SAR1B SARS1 SBNO1 SC5D SCAMP1 SCAPER SCD SCD5 SCFD1 SCG3 SCGN SCIN SCN2A SCOC SEC11C SEC31A SEC63 SELENOW SEMA4D SEMA5A SEMA6D SENP5 SERINC1 SETBP1 SFTPA1 SGCB SH3BGRL SHISAL2B SHOC2 SHTN1 SIPA1L1 SIPA1L2 SKIC3 SKP1 SLC16A9 SLC17A6 SLC18A2 SLC25A34 SLC25A36 SLC2A13 SLC2A2 SLC30A7 SLC30A8 SLC35A1 SLC39A10 SLC39A14 SLC39A9 SLC4A10 SLC6A17 SLC6A6 SLC7A8 SLF2 SLK SLU7 SMAD9 SNAP25 SNAP91 SND1 SNRPN SNX10 SNX13 SNX2 SNX27 SNX29 SOCS2 SOD1 SORL1 SORT1 SPAG16 SPCS2 SPCS3 SPECC1L SPOP SPP1 SPRYD3 SREK1 SRPRB SRSF6 SSR1 ST13 ST6GAL1 ST8SIA3 STAM STAT3 STMP1 STX1A STXBP1 STXBP5 SUCLA2 SURF4 SUSD4 SUSD6 SYBU SYNE2 SYT11 SYT13 SYT4 SYT7 TAGLN3 TAX1BP1 TBC1D24 TBC1D4 TBC1D8B TBCC TBL1XR1 TCAF1 TERF2 TFCP2L1 TGFBR3 TGOLN2 THAP5 THYN1 TIMMDC1 TIMP2 TLK1 TM2D3 TMBIM4 TMCC1 TMCC3 TMED6 TMEM106B TMEM150C TMEM167A TMEM209 TMEM245 TMEM33 TMEM37 TMEM41B TMEM59 TMEM64 TMOD1 TMOD2 TMX1 TMX4 TNKS2 TNRC6B TOB1 TP53BP1 TPM3 TPP1 TPR TRAPPC13 TRIM2 TRIM9 TRIP11 TRIQK TRMT9B TSC1 TSC22D1 TSHZ1 TSPAN1 TSPAN13 TSPYL1 TSPYL5 TSR2 TTC22 TTC3 TTC39C TTC7B TTL TTLL7 TUBA1A TVP23B TXLNA TXNL1 TYW3 UBE3C UBE4A UBR2 UBR3 UBXN4 UCHL1 UFL1 UNC13B UNC5D UNC80 USP14 USP2 USP22 USP51 VAPA VAT1 VDAC2 VEGFA VLDLR VMA21 VOPP1 VPS13A VPS13C VPS35 VWDE WASHC3 WIPI2 WSB2 WSCD2 XPR1 XRRA1 YPEL5 YWHAQ ZBED11 ZDHHC2 ZFP62 ZMIZ1 ZMYND8 ZNF189 ZNF25 ZNF280D ZNF286A ZNF302 ZNF385D ZNF395 ZNF483 ZNF516 ZNF518B ZNF559 ZNF770 ZNF91

Column: mmc2.xlsx-Beta-Wang_Diabetes
Genes (812): AACS AARS1 ABAT ABCA5 ABCC8 ABHD10 ABI2 ABR ACACB ACADSB ACAT1 ACLY ACTR10 ACVR1C ADAR ADCY1 ADCYAP1 AEBP2 AGA AKAIN1 AKAP11 AKAP9 ALCAM ALG11 ALKBH5 ALOX5 ALPK3 AMER3 AMPD2 AMPH ANAPC16 ANKH ANKMY2 ANKRD12 ANKRD36B ANO5 ANXA7 AP3B1 APBA1 APC APLP1 APMAP APOBEC2 APPL2 ARG2 ARHGEF3 ARHGEF9 ARID5B ARL1 ARL16 ARL4C ARL6IP5 ARPP19 ASAH1 ASAP1 ASB9 ASH1L ASNS ATG13 ATL1 ATM ATP10D ATP2A3 ATP6AP2 ATP6V1B2 ATP6V1D ATP6V1G1 ATP6V1H ATP8A1 ATP9A ATPAF2 ATRNL1 ATRX ATXN7L3B AZI2 BAZ2A BBIP1 BBX BCLAF3 BEX1 BEX2 BFAR BLCAP BMI1 BMP5 BNIP3L BTBD3 BTBD8 BTF3L4 BTG3 C14orf132 C17orf75 C21orf91 C2CD5 C5orf15 C9orf72 CACNA1D CACNA2D1 CACUL1 CADM1 CADPS CALM1 CAMLG CAPN13 CARF CASD1 CASR CATSPERE CBX5 CCDC181 CCDC90B CCND2 CCT6B CD164 CD200 CD302 CD72 CD99L2 CDC42BPA CDC42SE2 CDC5L CDCP1 CDH2 CDIP1 CDK5RAP3 CDKL2 CDKN1C CDON CELF2 CERK CERKL CERS6 CFAP36 CFAP68 CFL2 CHD7 CHL1 CHM CHMP3 CHN1 CHORDC1 CHST9 CIART CIPC CIROZ CLASP2 CLCN3 CLCN4 CLGN CLK1 CLNS1A CMSS1 CNBP CNP CNRIP1 COMMD10 COPS2 COPS4 COPS6 COQ8A COX11 CPD CPEB4 CPLX2 CPQ CRBN CREB3L2 CREBL2 CSDE1 CSRNP3 CTBP1 CTNNA2 CTSV CWC27 CYB561 CYB5R1 CYP27A1 CYP2E1 CYP2U1 CYP4V2 CYYR1 DAAM1 DACH1 DACH2 DALRD3 DARS1 DCK DCUN1D4 DCX DDIT3 DDX24 DDX25 DDX5 DDX6 DEMA1 DGKB DHRS2 DHRS7 DHX36 DICER1 DKC1 DLK1 DMXL2 DNAH5 DNAJB9 DNAJC3 DNAJC7 DPH1 DPP6 DPYSL2 DRC8 DSP DST DUSP19 DUSP26 DYNC1I1 DYNLT3 DZIP3 EAF1 ECI2 EDARADD EDEM1 EDN3 EFNA5 EFR3A EFR3B EIF3E EIF3H EIF3I EIF3L EIF4A2 EIF4E3 EIF5A2 ELAVL4 ELMO1 ELMO2 ELP4 EML6 EMP2 ENDOD1 ENO2 ENPP4 ENPP5 ENTPD3 EPM2AIP1 EPRS1 EPS15 ERC1 ERICH5 ERLEC1 ERO1B ERP29 ESD ESR1 ETNK1 EXPH5 FAAH2 FAM219B FAM234B FAM76A FANCL FBXO7 FFAR4 FGD4 FKBP5 FMN2 FOCAD FOXN2 FOXP2 FOXRED2 G6PC2 GABARAP GAD2 GBA1 GFPT1 GLCCI1 GLIS3 GLT8D2 GNAO1 GNAS GNAZ GNG2 GNPDA2 GOLM2 GPD2 GPM6A GPRASP1 GPRIN3 GREM1 GRIA2 GRIA4 GRSF1 GSE1 GSN GTF3C4 GYG1 H2AZ1 HACD3 HADH HAX1 HBS1L HCFC2 HELZ HEPACAM2 HERC2 HERPUD1 HERPUD2 HFM1 HLTF HMGCLL1 HNRNPH2 HOPX HPRT1 HSDL1 HSP90AB1 HSPA13 IAPP ICA1 IDS IGF1R IGF2 IGSF1 IMPACT INA INPP5F INS INS-IGF2 INTS3 ITFG1 ITPR3 JAKMIP2 JKAMP KAT2B KAT6B KAT7 KATNAL1 KATNIP KCNK16 KCNK3 KCNMA1 KCNQ2 KDM7A KIAA0408 KIF1A KIF21A KIF3A KIF3B KIFAP3 KLHL28 KLHL42 KPNA6 LAMTOR1 LARP1 LIMCH1 LIN7C LINGO2 LMO1 LNPK LOC728392 LPIN1 LRRTM3 LSAMP LUC7L3 LY75-CD302 LYRM2 LYRM7 LYST MADD MAF MAFB MAGEE1 MAGI2 MAN1A2 MAN1C1 MAP1B MAP2 MAPK10 MAPK13 MAPRE1 MAPT MAST3 MCC MDH1 MDP1 MEIS2 METTL16 MGAT4A MLXIPL MPHOSPH8 MPP1 MR1 MRAP2 MRPL33 MRPL49 MSANTD4 MT1X MTCL3 MTFR1L MTURN MTUS2 MXRA7 MYCBP2 MYO1D MYO5A MYT1L NAP1L3 NAPB NBEA NCALD NDRG4 NEBL NECAB1 NECAP1 NECTIN3 NEO1 NEUROD1 NEXMIF NFASC NHLRC3 NIPAL3 NISCH NMD3 NMNAT2 NMRK1 NOL4 NPTX2 NPY NR3C1 NRCAM NRDC NRXN1 NSF NSUN4 NTPCR NUAK1 NUCB2 NUCKS1 NUDT19 NUMA1 OAT OBI1 ODR4 OLFM1 ORAI2 ORC4 OTUD3 OTULINL OVCA2 OXSM PAFAH1B2 PAIP2 PAIP2B PAK3 PCDH7 PCDHA1 PCDHA10 PCDHA11 PCDHA12 PCDHA13 PCDHA2 PCDHA3 PCDHA4 PCDHA5 PCDHA6 PCDHA7 PCDHA8 PCDHA9 PCDHAC1 PCDHAC2 PCGF5 PCLO PCNP PCP4 PCSK1 PDCD10 PDCD4 PDE4DIP PDE8B PDK1 PDXK PEBP1 PEG3 PER3 PEX11B PEX3 PFKFB2 PGRMC2 PHACTR2 PHF20 PHYHIPL PIAS1 PIGH PIK3R3 PIPOX PIR PJA2 PKIB PLAGL1 PLCB4 PLCL2 PLCXD3 PLEKHA6 PLEKHB2 PNMA2 PNPO POLR3F PON3 PPID PPM1E PPM1H PPM1K PPME1 PPP1R21 PPP1R9A PPT1 PPWD1 PQBP1 PRELID3B PRKACB PRKAR2B PRMT2 PRSS23 PRUNE1 PRUNE2 PSAP PSD3 PSIP1 PSMB5 PSMC5 PSMD10 PSMF1 PTAR1 PTEN PTPN11 PTPRN RAB18 RAB29 RAB33B RAB3GAP1 RABEP1 RABGAP1L RAD21 RADX RANBP2 RAP1GAP2 RAP1GDS1 RAPH1 RASGRF1 RBBP8 RBL2 RBP4 RCAN2 RCBTB2 RCOR3 RDH11 REEP5 RELL1 RGL1 RGS16 RGS9 RHOBTB3 RIN2 RIOX2 RMND5A RNF103-CHMP3 RNF187 RNF2 ROBO1 ROBO2 RORC RPA2 RPL15 RPL3 RPL30 RPL5 RPS4X RRAGD RRM2B RSL24D1 RTN4 RUFY3 RUNX1T1 RWDD2B SALL2 SAMD11 SAR1B SARAF SC5D SCAMP1 SCAMP5 SCAPER SCD SCD5 SCFD1 SCGN SCIN SEC11C SEC31A SEMA5A SENP7 SERINC1 SETBP1 SETD3 SEZ6L SF3A1 SFTPA1 SGCB SGK3 SH3BGRL2 SHISAL2B SHOC2 SIX3 SKA2 SKIC3 SLC16A12 SLC17A6 SLC1A4 SLC23A2 SLC25A34 SLC29A1 SLC2A13 SLC30A9 SLC33A1 SLC35A1 SLC35A5 SLC35G2 SLC39A6 SLC39A9 SLC6A6 SLC8A1 SLCO1A2 SMAD9 SNAP25 SNAP47 SNAP91 SNCA SND1 SNRNP27 SNRPN SNURF SNX16 SNX2 SNX27 SNX29 SORL1 SP4 SPAG16 SPECC1L SPOP SPRYD3 SRD5A1 SRP54 SRPRA SRPRB SSBP2 SSR1 SSR4 ST13 ST18 ST8SIA3 STAG2 STAT3 STEAP2 STMP1 STRN3 STX12 STXBP1 STXBP5 STXBP5L SURF4 SUSD1 SVIP SYBU SYNE2 SYT11 SYT13 SYT14 SYT4 SYT7 TAGLN3 TBC1D24 TBC1D4 TCEA1 TCEAL1 TCEAL2 TENT5C TERF2IP TFF3 TGFBR3 TGOLN2 THAP5 THAP6 THBD THNSL1 TIAL1 TIAM1 TIMP2 TLE5 TLK1 TM2D3 TMCC3 TMCO1 TMED6 TMEM106B TMEM132B TMEM135 TMEM150C TMEM167A TMEM17 TMEM209 TMEM245 TMEM263 TMEM33 TMEM37 TMEM41B TMEM59 TMOD1 TMX2 TNKS2 TNRC6B TOB1 TOM1L1 TOX TOX4 TP53BP1 TPD52 TRAPPC13 TRAPPC2 TRIM2 TRIM26 TRIM37 TRIQK TRMT9B TRPC1 TRPM3 TSC22D1 TSHZ1 TSHZ3 TSPAN1 TSPYL1 TSPYL5 TSTD2 TTC7B TTC8 TTLL7 TUB TUBA1A TUBE1 TUBGCP4 TUBGCP5 TVP23B TXLNA UBE2D4 UBE2QL1 UBE4A UCHL1 UHMK1 UNC13A UNC13B UNC5D UNC79 UNC80 UROD USP11 USP2 VEGFA VLDLR VMA21 VPS13C VPS35 VPS37A VPS41 VWA5A VWDE WARS1 WASF3 WDR17 WDR6 WFS1 WNK3 WNT4 WSCD2 XRRA1 YIPF6 YWHAQ ZC3H6 ZDHHC2 ZFAND1 ZFAND6 ZFP37 ZFR ZHX1 ZMYND11 ZNF14 ZNF19 ZNF226 ZNF280B ZNF302 ZNF37A ZNF395 ZNF397 ZNF420 ZNF483 ZNF502 ZNF516 ZNF518B ZNF638 ZNF721 ZNF770 ZNF91 ZSCAN26 ZZZ3

Column: mmc2.xlsx-Gamma-Muraro_Cell_Systems
Genes (172): ABCA5 ABCB11 ACSL6 ADGRG1 AHDC1 AHRR AK4 AKAP1 AKAP9 ANXA6 ARID4A ARSJ BEND7 BHMT2 BMERB1 BRD8 C1GALT1 CACNA2D3 CALY CAPZB CARD11 CARTPT CBX5 CCNL2 CHD5 CHD9 CHM CHN2 CHRM3 CISD1 CMIP CORO2A CPNE8 CSGALNACT1 CTTNBP2 CUX1 DAAM1 DDC DDR1 DEPTOR DIPK1B DTNA ECT2 EFNA5 EGR3 EHBP1 ENOSF1 ENTPD2 EPB41L2 EPCIP EPM2AIP1 EPOR ERVV-1 FGD4 FGFR1 FOSB FOXP2 FTO GLCCI1 GLT8D2 GPC6 GTF2H2C GUCY1A1 H1-10 H2BC21 HYCC2 HYDIN IBA57 ID4 IL17RB IL20RA IVD JAKMIP2 JPH3 JUND KANK1 KCNG1 KCNH6 KIAA0319 KL KLHDC3 KRT222 L1TD1 LIMCH1 LMO3 LRP5 LRRC57 LRRC58 MAB21L3 MAF MANEAL MDFIC METTL21A MLLT3 MLLT6 NAA40 NALF1 NBEAL2 NEURL1 NPFFR2 NR4A1 NR4A2 ORAI2 OSBPL10 PARD6G PCDH10 PDE6A PIANP PILRB PISD PITPNC1 PLEKHA5 PLSCR4 PNISR PPY PTGFR PXK RAP1GAP REV3L RFX1 RNF157 RNF2 RUBCN RUNDC1 RXYLT1 SCGB2A1 SCN2A SCN3B SCP2 SDK1 SEC24D SEMA3E SEMA4B SERPINA11 SERTM1 SLC25A15 SLC43A2 SLC5A1 SLC6A4 SLC8A3 SLITRK6 SMAD5 SMN1 SNRNP70 SPIDR SPOCK1 SREK1 SRSF11 STEAP2 SV2A TDP2 THSD7A TIPARP TLCD2 TMEM47 TNRC6A TONSL TOX TOX3 TRIM21 TRMT9B TTC32 UGGT1 UTP23 VSIG1 XPR1 YPEL2 ZNF264 ZNF608 ZNF827 ZNF865 ZXDC

Column: mmc2.xlsx-Gamma-Xin_Cell_Metabolism
Genes (158): ACSL1 ACTG1 AK4 AKAP12 AKAP9 ALAS1 APOBEC2 AQP3 ARHGEF3 ATXN7L3B BHLHE41 BLCAP BMERB1 BPHL BTG2 BZW2 CADPS CALB1 CARTPT CD81 CHN2 CKB CMTM8 COXFA4L3 CPB1 CPE CPVL CRIP2 DDC DDR1 DDX17 DIRAS3 DPYSL3 DSG2 EGR1 EGR3 EHF EIF4G2 EPCAM ETV1 EZR FAM120AOS FGFR1 FOS GAS2 GCNT3 GLRX GLT8D2 GNAS GTF2I H2AC6 H3-3B HDAC3 HGD HMGN3 HNRNPA2B1 HNRNPD HSPB1 ID1 ID2 ID4 IER2 IFI27L2 IFNGR2 INPP5F ITM2C JUN KHDRBS1 LDOC1 MAP2 MARCKSL1 MAT2A MIS18BP1 MLLT3 MORN2 MPHOSPH6 MS4A8 MT-ND6 MYO1B NDFIP1 NDNF NEMF NENF NEUROD1 NPC2 NPNT NPTN NR0B1 OXA1L PAM PBX3 PCSK1N PDHB PEG10 PLA2G1B PLA2G4C PLEKHB1 PLK2 PLSCR1 PLSCR4 PMAIP1 PNRC1 PPY PRKACB PXK QPCT RAB25 RAD21 RAPGEF4 RASD1 RBBP7 RBM39 RHOB RPS4Y1 RTL6 RTN1 S100A10 SAMD5 SCG2 SCGB2A1 SCP2 SEC24D SEMA3E SEPTIN2 SERTM1 SLC6A4 SLITRK6 SNAP25 SORD SPOCK1 SPPL2A SQSTM1 SRP14 SRSF11 STMN2 SUCNR1 TCEAL2 TDP2 THSD7A TIPARP TMEM47 TMOD1 TMX4 TNFRSF11B TRIB1 TRIR TSPAN3 TSPAN8 TTC3 TUBB2A TUSC3 UBB UBR7 VMP1 XRCC6 YWHAH ZFAND2B ZNF823

Column: mmc2.xlsx-Gamma-Wang_Diabetes
Genes (158): A1CF ABCC9 ACSL1 AK4 AKAP1 ALDH5A1 ARFIP2 ARID4A ARNT2 ARSJ ATP6AP1 BAIAP3 BANK1 BBS12 BEX4 BMERB1 BPHL BTG2 C2orf72 CACNA2D3 CADPS CALB1 CAMK2N1 CARTPT CCDC7 CDC37L1 CDH17 CDKL1 CHD8 CHN2 CMTM8 CNMD CNTRL CRIP2 CRMP1 CTTNBP2 DDX17 DEPTOR DIRAS3 DMD DOP1B DTNA DYNC2I2 EGR1 EGR3 EPB41L3 ESRRG ETV1 EVI2B EYA4 FBXW7 FGF14 FGFR1 FOS FOSB GAS2 GPR22 HOOK1 ID4 IFT122 IRS2 ITM2C JMJD1C KCNJ3 KCNJ8 KCNT2 KDM3A KIDINS220 KLC1 LCORL LMO3 LSM4 MAF1 MAGED1 MAPK1 MBNL1 MIA2 MIS18BP1 MLLT3 MMRN1 MPPED2 MS4A8 MSH3 MYSM1 NAP1L2 NDFIP1 NEURL1 NPFFR2 NSRP1 OS9 P4HTM PBX3 PBXIP1 PCDH10 PCDH9 PDE9A PEX1 PGR PLEKHB1 PLK2 PLPPR4 PNMA1 PNMA8A PNN PPARA PPY PREPL PRLR PTP4A3 PVR PXK RAB6B RASAL2 RASD1 RCAN3 REV1 REV3L RRP15 SCN2A SEMA3E SERPINA11 SERTM1 SEZ6L2 SLC18A2 SLC25A4 SLC36A4 SLC6A4 SLITRK6 SOCS6 SOS2 SRP68 SRSF6 STMN1 STX1A SUCNR1 SVOP SYNE1 TBC1D30 TDP2 TENM2 TENT2 THSD7A TMEM45B TOLLIP TRIM21 TRPC4AP TTC19 UCP2 UGT8 USH1C VAMP2 WSB1 YWHAH ZFP36 ZFP90 ZNF518A ZNF620 ZNF780B

Column: mmc2.xlsx-Delta-Muraro_Cell_Systems
Genes (172): ABCC5 ABCC9 ABHD16A ACSL1 ADGRL2 ADGRV1 AGTR1 AHI1 AKAP12 AMIGO2 AMPH ANK1 ANKS1B APOBEC2 AQP3 ASB4 BAALC BCHE BEX4 CADPS CALB1 CAMK2B CBFB CBLN4 CCDC181 CDC50A CDC5L CDHR3 CDK14 CEP41 CNGA3 CREM CXXC4 CYFIP2 CYP2E1 DAPL1 DCX DIRAS3 DPYSL3 DSCAML1 DUSP26 DYNC2H1 EPHX2 ERBB4 ETV1 EXOC6 EYS F5 FAM167A FANCF FBXL16 FGF14 FHOD3 FOS FOXP1 FRZB GABRB3 GABRG2 GHSR GPAT4 HADH HAP1 HEPACAM2 HID1 HMGCLL1 HNRNPA1 HTATSF1 ICA1L ITM2C JAM3 JUNB KCNB2 KCNIP1 KCNJ8 KCNT2 KCTD8 KRT10 LCORL LEPR LOC728392 LRCH2 LRFN5 LRP1 LRRC42 MAP9 MAST4 MBNL2 MCC MDFIC MEIS1 MEST MPV17L MRAP2 MS4A8 NAP1L3 NAP1L5 NCAM1 NDRG4 NEGR1 NPHP4 NSG1 NTNG1 NUAK1 NUDT9 OGDHL OR2H2 OXCT1 PAIP2B PBX3 PCK1 PCP4 PCSK1N PDLIM4 PDZRN3 PHGR1 PKDCC PLXNA2 PNMA8A PNRC2 PON3 POU3F1 PPFIA2 PPM1A PREPL PRG4 PROX1 RABGAP1L RADX RGS2 RGS9 RHOBTB3 RIPPLY3 RUNDC3A RXRG SAMD5 SCRN1 SETBP1 SLC17A6 SLC4A8 SLC7A5 SNAP25 SNX18 SST ST18 ST6GALNAC5 ST8SIA3 STAU2 STXBP5L SVOP SYT1 SYT4 TANC2 TCEAL2 TCEAL5 TCEAL6 TENM2 TENM3 TLE2 TMEM130 TMEM200A TOM1L2 TPPP3 TTC31 UCP2 UNC5B VAMP2 VWA5A WASF3 WHRN ZFHX3 ZKSCAN1 ZMAT1

Column: mmc2.xlsx-Delta-Enge_Cell
Genes (126): ABCC5 ABCC9 ABI3BP ACVR2A AKAP12 AMIGO2 AMPH ANK1 APH1B ARL15 ATP5IF1 ATP5MC2 ATP5MG ATP5MJ ATP5PD ATRX BAIAP2 BAIAP3 BCHE BDP1 BHLHE41 CALB1 CBLN4 CDC42BPA CDHR3 CEP15 CFAP90 CNGA3 COA5 DACH1 DHX40 DIRAS3 DNAJB1 DRC8 DYNC2H1 DYNLL1 EFCAB7 EMP2 ERBB4 ERLN EXOC6 EYS F5 FANCF FKBP1B FOS FRZB GABARAPL2 GCC2 GHSR GOLGA7 GRIA2 GSTM2 HADH HIF3A HSBP1 HSPA1A HSPA1B HSPH1 IQCN KCNJ8 LEPR LRFN5 LRP1 LRRC42 LRRC49 LY6H MAP6 MAP9 MEAF6 MORN2 MRTFB MS4A8 MTIF3 NAAA NBEAL1 NOL4 OGDHL OSCP1 PARK7 PBXIP1 PCP4 PFDN5 PIGP PIPOX PLEKHB1 PLXNC1 PNMA8A PON3 PRG4 PSIP1 PSMB5 RABGAP1L RALYL RFX3 RGS17 RGS2 RGS9 RHOBTB3 RIMS2 RPL3 RXYLT1 S100B SAP18 SH3BGRL2 SKIC8 SLC16A12 SON SPAG16 SST ST6GALNAC5 SUMO2 TBCA TCEAL2 TFPI TMEM130 TOMM7 TOX UBB UCP2 UNC5B UNC80 UQCRB ZKSCAN1 ZMYND8 ZNF652

Column: mmc2.xlsx-Delta-Lawlor_Genome_Research
Genes (182): ABCC5 ABCC9 ABI3BP ACACB AGPAT4 AKAP1 AMIGO2 AMPH ANK3 ANKRA2 AQP3 ARHGEF38 ASTN2 ATOSA ATP6V0A2 ATP9B AVL9 BCHE BEX4 BLM BLOC1S6 BRAF C16orf54 CALB1 CCDC171 CCDC30 CD40 CDH10 CDHR3 CEP112 CFAP44 CFAP54 COQ6 CYP46A1 DENND6A DIRAS3 DNAJC24 DYNC2H1 EBPL ECEL1 ECHDC2 ECT2 EPB42 EPCIP ERBB4 ERCC4 ETV1 EYS F5 FAM131A FAXDC2 FFAR4 FHOD3 FLRT1 FMN2 FOXP1 GABARAP GABRB3 GABRG2 GALC GALT GAS2 GFOD1 GHSR GMEB1 GPAM GPAT4 GPR171 GRB2 HDAC3 HENMT1 HEPACAM2 HMCES IBA57 IDS ISL1 KBTBD2 KBTBD6 KCND2 KCNJ2 KIAA0319L KIAA0586 KIAA1328 KLRD1 KRT40 LAIR1 LAMA1 LEPR LRCH2 LRCH3 LRFN5 MCC MDK MEIS1 MIDEAS MIPOL1 MLPH MOCS3 MS4A8 MT-ATP6 MT-ATP8 MTURN MYEF2 NAV3 NEBL NEDD4 NOL4 NOL9 NPHP1 NPIPA1 NPRL2 NSRP1 OPHN1 ORC2 PACRG PAK3 PCF11 PCNT PDHB PER1 PLAC8 PPFIA2 PRG4 PROX1 PSMD12 PSTPIP2 PTAFR PTCH1 PUM2 RBBP7 RCBTB1 RETREG2 REV3L RGS17 RGS2 RIC3 RICTOR RPGRIP1L RYR2 S100B SBF2 SFXN5 SHISA9 SIM1 SLC13A5 SLCO3A1 SLITRK6 SPIB SST STAT5B STAU2 STXBP5L SUOX SVOP SYAP1 TBCK TCTN1 TECPR1 TENM3 TMEM130 TMEM45A TPD52 TPPP3 TTPAL U2AF1 UBOX5 UCP2 USP9Y VPS13B VWA5A WDPCP WDR89 ZC3H11D ZGRF1 ZKSCAN1 ZNF101 ZNF184 ZNF3 ZNF337 ZNF793 ZNF829 ZNF844

Column: mmc2.xlsx-Ductal-Baron_Cell_Systems
Genes (869): ABCC3 ABHD4 ACAA1 ACAA2 ACADVL ACO2 ACTB ACTN1 ACTN4 ACTR3 ADAM10 ADAM9 ADAMTS9 ADI1 ADM AGPAT2 AGPAT3 AGRN AHNAK AK1 AKAP13 ALDH1A3 ALDH2 ALDH3A2 AMBP AMOTL2 ANKLE2 ANKRD9 ANO6 ANXA11 ANXA2 ANXA3 ANXA4 ANXA5 AP1M2 APH1A APLP2 APP APRT AQP1 ARF6 ARHGAP21 ARHGDIA ARHGEF18 ARHGEF2 ARL4C ARL5B ARL6IP1 ARL6IP5 ARPC1A ARPC1B ARPC2 ARRDC1 ARSD ASS1 ATF3 ATP13A3 ATP1A1 ATP1B1 ATP2B4 ATP5F1B ATP5F1C AUP1 B4GALT5 BARX2 BBC3 BCKDK BCL10 BCL2L1 BCL9L BEND7 BIRC3 BLVRB BMP2 BRD4 BRI3 BTG1 BZW1 C1R C1S C1orf198 CAB39 CALD1 CALM2 CALR CANT1 CAP1 CAPG CAPN1 CAPN2 CAPNS1 CAPZA1 CARD10 CARD19 CARHSP1 CASP7 CAST CAV2 CAVIN1 CBR1 CBX3 CBX4 CCDC50 CCDC6 CCL2 CCN1 CCN2 CCND1 CCT2 CCT5 CD276 CD2AP CD47 CD59 CD74 CD9 CDC37 CDC42 CDC42BPB CDCP1 CDH1 CDH3 CDKN2B CDR2L CEBPB CEP170B CERS2 CFTR CGN CHCHD10 CHD4 CHMP4B CHP1 CITED4 CKS1B CLDN1 CLDN10 CLIC1 CLINT1 CLTA CLTB CLUH CMPK1 CMTM6 CMTM7 CNDP2 CNN3 CNOT12 CNPPD1 COL18A1 COMT CORO1C COX5A COXFA4 CPT1A CRB3 CREB3L1 CREB5 CRIM1 CRK CS CSNK1E CSRNP1 CSTB CTBP2 CTDSP1 CTNNA1 CTNNAL1 CTNNB1 CTNND1 CTSD CTSH CTSS CTTN CX3CL1 CXADR CXCL1 CXCL16 CXCL6 CXCL8 CYB5R3 CYBA CYFIP1 CYTH2 DAB2 DAB2IP DAPK1 DAPK3 DAZAP1 DAZAP2 DBN1 DBNDD1 DCDC2 DCTPP1 DDAH1 DDAH2 DDX21 DDX54 DHCR24 DHRS7 DHX15 DIAPH1 DLST DMKN DNM2 DOK4 DSC2 DSG2 DSP DST DTX2 DUSP1 DUSP5 DVL1 DYNLT1 EBP EDN1 EFTUD2 EGFR EGLN1 EGR1 EHD4 EIF1AX EIF2S2 EIF3B EIF4EBP2 EIF4G1 EIF4G2 EIF5A EIF6 ELAVL1 ELF1 ELOVL1 ENAH ENO1 EPB41L1 EPCAM EPHA2 EPHB2 EPN1 ERBB3 ERBIN ERGIC1 ERN1 ERO1A ERRFI1 ESRRA ETS1 EXT1 F11R F2RL1 FA2H FAM107B FAM89B FARP1 FBLIM1 FDFT1 FEM1B FERMT2 FEZ2 FGF2 FHL2 FILIP1L FLII FLNA FLOT2 FLRT2 FNBP1L FNDC4 FOSB FOSL1 FOSL2 FOXO3 FPGS FRMD8 FSTL1 FSTL3 FUS GADD45A GALE GALNT1 GALNT3 GAS6 GATA6 GATAD2A GCNT3 GDE1 GIPC1 GLIS3 GNAI3 GNB1 GNG12 GNG5 GOLM1 GOT2 GPC1 GPR108 GPRC5A GPRC5B GPX1 GPX2 GRB10 GRB7 GSTK1 GUCD1 GYPC H1-0 H3-3A H3-3B H4C3 HADHA HADHB HBEGF HDAC7 HDGF HEBP1 HEBP2 HES1 HES4 HEY1 HGS HIF1A HK1 HMG20B HMGA1 HMGB1 HMGCS1 HMGN1 HNF1B HNRNPA0 HNRNPA2B1 HNRNPA3 HNRNPAB HNRNPDL HNRNPF HNRNPH1 HNRNPK HNRNPL HNRNPM HOMER3 HPCAL1 HSPB8 HSPG2 HYI ICAM1 ID2 IER2 IER3 IFITM2 IFNAR2 IFNGR2 IFRD2 IFT25 IGF2R IGFBP3 IGFBP7 IGSF8 IL1R1 IL4R IL6ST ILK INAVA INF2 INSIG2 IPO7 IQGAP1 IRAK1 IRF2BP2 ISG15 ISYNA1 ITGA3 ITGA5 ITGAV ITGB1 ITGB4 ITGB5 ITGB8 JAG1 JOSD1 JUNB JUP KCNQ1 KCTD3 KDM5B KDM6B KHDRBS1 KIAA1191 KIF1C KIF5B KIFC3 KLF3 KLF5 KPNB1 KRT17 KRT19 KRT23 KRT71 KRT80 KRT81 LAMA5 LAMB2 LAMC1 LAMC2 LAMP2 LAPTM4B LASP1 LBH LDLR LGALS3 LGALS3BP LGALS4 LGALS9 LIF LIMA1 LIPH LITAF LLGL2 LMO4 LMO7 LPP LRP10 LRRC59 LRRC8A LRRFIP1 LRRFIP2 LSR LURAP1L LY6E LYPLA1 LYPLA2 LZTS2 MACF1 MAFF MAFK MAL2 MALL MAP1LC3B MAP2K3 MAP4 MAP4K4 MAP7D1 MAPK6 MARCKSL1 MAT2B MBD2 MED15 MET METRNL MEX3D MFSD2B MGAT4B MGLL MMP14 MMP15 MMP7 MOB1A MPRIP MPZL1 MSMO1 MSN MTDH MUC12 MUC20 MYADM MYD88 MYH14 MYH9 MYO10 MYO1B MYO1C MYO1E MYO5B MYO6 MYOF MYRF MYZAP NAMPT NBEAL2 NBPF11 NBPF14 NBPF15 NBPF9 NCEH1 NCK2 NCOA7 NDFIP2 NDRG2 NDUFS2 NECAP2 NECTIN2 NECTIN4 NEDD4L NEDD9 NEURL3 NFE2L2 NFIA NFKB1 NFKBIE NHERF1 NINJ1 NMB NOTCH2 NPAS2 NPEPPS NRAS NT5C NTN4 NUCLEOLIN NUTF2 OCIAD2 OCLN ODC1 OLA1 OLFM4 ONECUT2 OSMR PACS1 PACSIN2 PAIP1 PAK2 PARD3 PAWR PCBP1 PDCD6IP PDLIM1 PDLIM3 PDLIM4 PDLIM5 PDXK PFKFB3 PFKL PFKP PFN1 PGAP6 PGK1 PGLS PHB1 PHGDH PHLDA2 PHLDB2 PICALM PIEZO1 PIGR PIK3IP1 PIM1 PIM3 PKN2 PKP3 PLAU PLAUR PLEC PLEKHG3 PLLP PLPP2 PLS1 PLS3 PLSCR1 PLXNB2 PMEPA1 PNP PNPLA2 PNRC1 POLR3G PON2 PPARD PPIA PPIC PPIF PPM1G PPP1CA PPP1CB PPP1R11 PPP1R13L PPP1R14B PPP1R15A PPP1R18 PPP4C PPP4R1 PRDX1 PRKCD PROM1 PROSER2 PRRC2C PRSS22 PSAP PSMA7 PSMB8 PTBP1 PTGFRN PTP4A2 PTPA PTPN12 PTPRF PTPRK PTTG1IP PXDC1 PXN QKI QSOX1 RAB10 RAB20 RAB25 RAB32 RAB5B RAB5C RAB5IF RAB9A RAC1 RALA RALB RALY RAN RAP1GAP RAP2B RASSF7 RBM15B RBM47 RBMS2 RBP1 RBPMS RCAN1 RCC2 RCN2 RELA RER1 REST RETSAT RGS3 RHAG RHOG RHOV RHPN2 RIOK3 RND1 RND3 RNF19A RNF19B RNF24 RNF44 RNF5 RNPEP RNPEPL1 RPLP1 RPLP2 RPS21 RPS6KA1 RRAS RRAS2 RRBP1 RTN4 S100A10 S100A13 S100A14 S100A16 SACK1H SBNO2 SDC1 SDCBP SDHA SEL1L3 SELENOS SEMA3B SEMA4B SEMA7A SERBP1 SERINC2 SERPINA11 SERPINA5 SERPINB11 SERPING1 SERTAD2 SET SFRP5 SFT2D1 SGPL1 SH3BGRL3 SH3BP4 SH3RF1 SHB SHROOM3 SINHCAF SIRPA SLC12A2 SLC12A7 SLC15A4 SLC16A3 SLC25A23 SLC25A24 SLC25A51 SLC2A1 SLC38A1 SLC38A2 SLC39A11 SLC43A3 SLC44A2 SLC4A4 SLC75A1 SLCO3A1 SLPI SMAD2 SMAD3 SMARCA4 SMARCC1 SMOX SMS SMURF1 SNX10 SOAT1 SOD3 SORBS2 SOWAHC SOX9 SP100 SPAG7 SPAG9 SPATS2L SPHK1 SPINT1 SPNS2 SPP1 SPSB3 SPTAN1 SPTBN1 SPTSSA SQOR SRC SRF SRSF4 SRSF9 SSRP1 ST14 ST3GAL1 STAT6 STAU1 STK17A STK24 STOM STX3 STXBP2 SUCLG2 SUN2 SVIL SYNCRIP SYNGR2 SYNPO SYPL1 TACC1 TAP1 TAX1BP3 TEAD2 TES TESC TFG TFPI TFPI2 TFRC TGFA TGFB2 TGIF1 TICAM1 TINAGL1 TIPARP TJP1 TLE1 TMBIM6 TMC4 TMEM123 TMEM132A TMEM265 TMEM43 TMEM51 TMEM54 TMEM63A TMEM87A TMEM98 TMOD3 TNC TNFAIP2 TNFAIP3 TNFRSF10B TNFRSF12A TNFRSF21 TNFSF10 TNIP1 TNIP2 TNS1 TOB2 TOM1 TOP1 TOP2B TP53BP2 TPGS2 TPI1 TPM1 TPM3 TPM4 TRAF4 TRIB1 TRIB3 TRIM47 TRIM8 TRIO TRIOBP TRIP10 TRIP6 TRPV6 TSPAN14 TSPAN15 TSPAN3 TSPAN8 TSPO TST TTI2 TTYH3 TUBB TUBB4B TUBB6 TUFT1 TWF2 TXN TXNIP TYMP UBALD2 UBC UBE2E1 UBE2H UBE2I UBE2Z UGCG UNC93B1 UPP1 UQCRC1 UQCRH USP22 VASP VCAM1 VCL VDAC1 VDAC2 VGLL4 VMP1 VNN1 VPS37B VWA1 WASF2 WBP2 WDR1 WDR45B WEE1 WFDC2 WSB1 WTAP WWC1 WWTR1 YAP1 YBX1 YWHAB YWHAZ ZBTB20 ZC3H12A ZDHHC3 ZDHHC7 ZFP36L2 ZFYVE21 ZNF503 ZNF706 ZNF787 ZNFX1 ZYX
